Source: Rummagene, which extracts columns of genes from supplementary tables. Genes are given as human symbols even where the study used another organism, and not in the table's order.

Genes (8): C4A C5 C2 C6 C12orf57 C3 C9 C7
Column: ijms-22-09146.nxml--Comparison_No
Caption: DEGs were detected in the Grana vs. Primépi transcriptome comparison at the M stage (**Table 1**)  Number of upregulated and downregulated * DEGs identified in the RNA-seq analysisUpregulatedC1C2C3C4C5C6C7C8C9C10C11C12

Paper: PMC8431562
